Gene lists read by software from the paper's tables and supplementary files (Rummagene). Names were converted to human gene symbols, whatever the organism studied; row order is not kept.

Genes (6): ARHGEF15, C6, DIO3, F10, F9, HSPB8
Column: biomolecules-11-00269.nxml--NbALFA
Caption: ALFA peptide. The binding and the elution kinetics were semiquantitatively assessed by visual inspection (**Table 1**)  Binding properties of selected ALFA binders obtained from an immune library and a semisynthetic libraryCloneC1D3E5E10H11A12C6F9F10NbALFAPE control

Paper: PMC7918568
